Gene lists read by software from the paper's tables and supplementary files (Rummagene). Names were converted to human gene symbols, whatever the organism studied; row order is not kept.

Genes (19): ATP1A1 ATP5F1B ATP5PD BSG CD63 CKB CST3 DBI FTH1 GPX4 HSPA8 MTCH1 PPIA PSAP PTGDS RNASET2 RPS14 UBB UQCRH
Column: 2045-8118-8-10-S2.XLSX-Biological_Process_modules_txt-genes
Caption: the genes displaying expression levels above 13 were clustered in particular functional networks (Figure **2**)  Additional file 2Functional networks of the most highly-expressed genes in the choroid plexus. The 59 most highly expressed genes were grouped in a 3-modular theme proximity network. The genes belonging to each module are specified  Click here for file

Genes (9): ATP5F1B ATP5MF ATP5PD COX4I1 FTH1 HSPA8 PPIA PTGDS RPS27A
Column: 2045-8118-8-10-S2.XLSX-Biological_Process_modules_txt-Unnamed_3

Genes (7): ATP5F1B ATP5MF ATP5PD COX6A1 HSPA8 RPS29 TTR
Column: 2045-8118-8-10-S2.XLSX-Biological_Process_modules_txt-Unnamed_4

Paper: PMC3042978
